Source: Rummagene, which extracts columns of genes from supplementary tables. Genes are given as human symbols even where the study used another organism, and not in the table's order.

Genes (176): TMEM250 YY1AP1 GRIP1 TXNDC9 MRPL32 IGFBP2 FOXQ1 GLO1 IQGAP3 NAXE ARPC2 MTMR11 UFM1 PPT2 UROS NF2 SCNN1B KCTD5 ZBED1 KIFC1 WAC UQCC2 MRPL33 UBR2 BEX3 MFSD11 ZNF283 VPS72 PARN SNAPIN ZDHHC13 CUL7 HSD17B11 PITPNA MITD1 TSN UNC45A CRCP ZNF770 MAGOH ARFGEF2 DESI2 GMNN RPS29 RARG PMM2 CLIC1 TMEM9B NCDN RNF215 BLOC1S5 DEMA1 TMPRSS11E CUL3 SOX7 ITPK1 TTC7B SREBF2 GALNT13 GGPS1 RPS10 TPM3 YWHAH LMBRD2 PWP2 RITA1 TUG1 VTI1B GEMIN5 STIL ZNF548 TSLIG1 ZFYVE9 CMTR1 BOLA1 MCL1 PIGR CHTOP THRAP3 KLK13 JOSD1 TMEM69 PDHB MSL1 CENPN WDFY1 ITGB1BP1 UBL3 C2orf76 CTR9 AGFG1 NELFE DDX39B PARP6 GABBR1 ADAR RB1 UQCR10 TMEM64 TADA3 LARP6 BPIFB1 IFT25 ALOX15B MREG PRRG4 TRMU BOD1 SPAG17 DDX19B GNL1 DHX16 C6orf62 HPGD TAPBPL NOMO2 ATXN10 TOLLIP PMPCA ITM2B MICAL3 RASSF5 ZGPAT EMP2 KIAA0586 TMPRSS13 ERCC3 GTF2H4 EFL1 WNT10A TAF8 MEA1 ARFIP2 FANCA FDPS EEF1E1 RBM39 KLF11 INTS4 CYP4F12 TRAF7 DMAP1 MGST3 ATPAF1 PDCL3 FGFR4 BSDC1 ALG5 MIOS SLURP1 CCDC51 MED20 SGPP2 CCDC28A FLOT1 RASA2 ANKZF1 TRIM29 HTRA2 RXRB PPP2R5D TXLNA LRRC41 CTSA WNK1 SUPT20H SUN2 CRABP2 RPS19BP1 TMTC2 DMBT1 DDX17 TOP3B RNF8 FBXL2 HMGN4
Column: 41467_2022_33994_MOESM7_ESM.xlsx-Supplementary_Data_5-Supplementary_Data_5_185_DEGs_used_for_the_classifier_to_detect_ESCC_with_TSI_fold-back
Caption: breakpoints were connected by cycles of templated insertions that usually displayed high-level copies (Fig. **5**)  Supplementary Data 5

Paper: PMC9588063
